Paper: PMC10705271 (part 1 of 2)
Gene lists read by software from the paper's tables and supplementary files (Rummagene). Names were converted to human gene symbols, whatever the organism studied; row order is not kept.

Column: media-5.xlsx-Sheet1-Gene_id
Caption: 8, CCNE1 30, TERT 7, IGF2 13,30 (in two tumor types), IGF2BP3 31 and IR**S4**
Genes (2304): AAMDC, AAR2, AARS1, ABCA3, ABCC3, ABCC5, ABCF1, ABCF3, ABCG1, ABHD11, ABHD17A, ABI3, ABITRAM, ABLIM1, ABT1, ABTB2, ACADVL, ACAP1, ACAT2, ACBD3, ACER3, ACOT9, ACOX1, ACSF2, ACSS2, ACTL6A, ACTN4, ADA, ADAM15, ADAMTSL4, ADAR, ADIPOR2, ADISSP, ADM, ADRM1, AFG3L2, AGER, AGO2, AGPAT1, AGRN, AHCTF1, AHCY, AHCYL1, AHNAK2, AIDA, AIF1, AIP, AKAP17A, AKIRIN1, AKR1C2, AKR7A3, AKT1, AKT2, AKT3, ALDH1B1, ALDH3A2, ALDH3B2, ALDOC, ALG3, ALG8, ALKBH3, ALKBH5, ALKBH7, ALOX15B, ALOX5AP, ALYREF, AMBRA1, AMD1, AMPD2, AMZ2, ANAPC11, ANAPC16, ANGEL2, ANGPTL4, ANKRD13D, ANKRD52, ANKRD54, ANKRD65, ANKS1A, ANO1, ANP32A, ANP32E, ANXA11, ANXA9, AOC3, AP1B1, AP1M2, AP2B1, AP2M1, AP2S1, AP3D1, AP3M2, AP5S1, API5, APOC1, APOL2, APOL3, APOL4, APOLD1, APOO, APP, APPBP2, APRT, APTX, AQP3, ARAP1, ARFGAP2, ARFGEF2, ARFGEF3, ARFRP1, ARHGAP21, ARHGAP29, ARHGAP45, ARHGDIA, ARHGDIB, ARHGEF17, ARHGEF19, ARHGEF2, ARID1A, ARL16, ARL2, ARL6IP1, ARL6IP5, ARL8A, ARMC1, ARMC6, ARMC7, ARPC5, ARPC5L, ARSI, ART3, ASB13, ASCC1, ASF1B, ASH2L, ASPSCR1, ASXL1, ATAD2, ATAD3A, ATF3, ATF6, ATG14, ATG2A, ATG4D, ATMIN, ATP13A1, ATP13A2, ATP1A1, ATP1B2, ATP5F1D, ATP5ME, ATP5PD, ATP6V0C, ATP6V1G1, ATP8B1, ATRN, ATXN10, ATXN7L3, ATXN7L3B, AURKAIP1, AXIN1, AXL, AZIN1, B3GAT3, B3GNT3, B3GNT5, B4GALNT2, B4GALT1, B4GALT3, B4GALT5, B4GAT1, B9D1, B9D2, BABAM1, BACE2, BAD, BAG1, BAG3, BAG4, BAG6, BAIAP2L2, BAK1, BATF2, BAX, BBLN, BCAM, BCAR3, BCAS2, BCAS4, BCKDK, BCL2L1, BCL2L14, BCL3, BCL7C, BECN1, BIK, BIRC2, BIRC3, BIRC5, BKGD, BLCAP, BLVRA, BMI1, BMPR2, BNIPL, BOLA1, BORCS5, BPIFB1, BRCA1, BRF2, BROX, BSG, BST2, BTBD18, BTBD3, BTD, C11orf24, C11orf58, C17orf58, C19orf33, C19orf47, C19orf53, C1QTNF1, C1RL, C1S, C1orf116, C1orf198, C1orf226, C1orf74, C2, C20orf96, C2CD3, C2orf68, C3, C3orf70, C6orf47, C6orf89, C9orf78, CA11, CABLES2, CABP4, CABP7, CACTIN, CADM4, CALCOCO2, CALHM2, CALM2, CALM3, CALR, CAMSAP3, CAMTA2, CAP1, CAPG, CAPN1, CAPN15, CAPN2, CAPN7, CAPN8, CAPRIN1, CAPS, CAPZB, CARD10, CARM1, CASC3, CASKIN2, CASP1, CASP4, CAT, CAVIN1, CAVIN2, CBFA2T2, CBX1, CBX3, CC2D1A, CCDC124, CCDC137, CCDC159, CCDC167, CCDC43, CCDC47, CCDC51, CCDC86, CCN5, CCND1, CCND3, CCNE2, CCNL2, CCNY, CCNYL1, CCP110, CCR7, CCS, CCT2, CCT3, CCT4, CCT8, CD22, CD248, CD276, CD2BP2, CD320, CD34, CD44, CD52, CD55, CD59, CD79A, CD9, CDC25B, CDC37, CDC42BPG, CDC42EP2, CDC42SE1, CDC42SE2, CDC5L, CDC6, CDCA4, CDCA5, CDK11B, CDK12, CDK18, CDK19, CDK2AP1, CDK2AP2, CDK5RAP1, CDK5RAP3, CDK9, CDKN1A, CDKN1B, CDKN3, CDR2L, CDT1, CDV3, CEACAM5, CEACAM6, CELF1, CELSR1, CELSR2, CENPB, CENPM, CENPN, CENPX, CEP131, CEP250, CERCAM, CERK, CERS2, CERS4, CFAP126, CFD, CGB5, CGN, CGNL1, CHAF1A, CHD4, CHKA, CHMP5, CHP1, CHRAC1, CHRM1, CHST11, CHTF8, CIAO2A, CIB1, CILK1, CIRBP, CITED2, CIZ1, CKAP5, CKS1B, CLCF1, CLCN7, CLDN1, CLDN16, CLDN3, CLDN7, CLEC16A, CLIC3, CLIC6, CLNS1A, CLOCK, CLP1, CLPP, CLPTM1, CLPTM1L, CLTA, CLTC, CMC2, CMSS1, CNIH1, CNIH4, CNN2, CNOT12, CNP, CNPY2, CNPY3, CNTROB, COA3, COA4, COA6, COA8, COASY, COG1, COG2, COG7, COIL, COL17A1, COL1A1, COLGALT1, COMMD1, COMMD3, COMMD4, COMMD7, COMT, COPA, COPE, COPRS, COPS2, COQ10A, COQ4, CORO1B, COTL1, COX16, COX20, COX4I2, COX6B1, COX6C, CP, CPD, CPNE1, CPSF3, CPSF6, CPSF7, CPT1A, CPTP, CREB3L4, CREBBP, CREBL2, CREG1, CRELD2, CRISPLD1, CRK, CRLF3, CRLS1, CRTC2, CRY2, CRYBG1, CRYL1, CSE1L, CSF1R, CSK, CSNK1E, CSNK2B, CSRP1, CSTF1, CTC1, CTDNEP1, CTDSP2, CTF1, CTNND1, CTR9, CTSA, CTSS, CTTN, CTXN1, CUEDC1, CUL7, CUTA, CYB561, CYB561A3, CYB5B, CYB5R1, CYB5R3, CYBA, CYP4B1, CYTH4, CZIB, DAPK3, DAXX, DAZAP1, DBI, DCAF10, DCAF12, DCAF13, DCAF15, DCAF7, DCTN5, DCTN6, DCXR, DDA1, DDRGK1, DDT, DDX17, DDX27, DDX42, DDX49, DDX5, DDX59, DEDD, DEGS1, DENND1A, DENND1C, DENND6A, DENR, DEXI, DFFA, DGAT1, DGAT2, DGCR2, DGKA, DHDDS, DHRS12, DHRS13, DHRS7B, DHX15, DHX30, DHX40, DHX9, DIAPH1, DIS3, DLGAP4, DLST, DMAC2, DMBT1, DNAJA1, DNAJB1, DNAJB12, DNAJC7, DNASE2, DNM1L, DNM2, DNMT1, DNPH1, DNTTIP1, DOCK6, DOHH, DOT1L, DPF2, DPM2, DPP3, DPP7, DPP9, DRAP1, DSN1, DSP, DSTN, DSTYK, DUS1L, DUS3L, DUSP12, DUSP16, DUSP23, DUSP3, DVL1, DVL3, DYNC1H1, DYNC1I2, DYNC2I2, DYNLRB1, E2F1, EAF1, EARS2, EBAG9, EBF4, EBI3, EBP, ECH1, ECI2, ECM1, ECPAS, ECSIT, ECT2, EDEM2, EEF1A2, EEIG1, EFNA1, EFNA3, EFNA4, EFNB1, EGLN1, EHBP1L1, EHD1, EHD2, EHF, EIF1AD, EIF1AX, EIF2S3, EIF3A, EIF3B, EIF3D, EIF3G, EIF3H, EIF3K, EIF3L, EIF4B, EIF4EBP1, EIF4G1, EIF4G3, EIF6, ELAPOR1, ELAVL1, ELF1, ELF3, ELK4, ELMOD3, ELN, ELOB, ELOF1, ELP1, ELP5, EMC1, EMC10, EMC9, EML3, EMP1, EMP2, EMSY, ENAH, ENG, ENSA, EPAS1, EPB41, EPHB3, EPHX1, EPN2, EPN3, EPRS1, ERAL1, ERBB2, ERGIC3, ERLIN2, ERO1A, ERP29, ESRP1, ESRRA, ESYT1, ETNK2, ETS2, EXOC3, EXOC7, EXOSC3, EXOSC4, EXOSC6, EXT1, EYA2, F11R, F3, FAABTP, FAAH, FAAP100, FAAP20, FABP3, FADD, FAHD1, FAM117A, FAM174C, FAM222B, FAM32A, FAM89B, FAM8A1, FARP1, FARSA, FASTK, FASTKD5, FBLIM1, FBLN1, FBLN5, FBN3, FBP1, FBRS, FBXO34, FBXO42, FBXO9, FBXW5, FCER1G, FCGR1A, FCHSD2, FCMR, FDFT1, FEN1, FGD6, FIBP, FIS1, FKBP10, FKBP2, FKBP8, FLAD1, FLII, FLOT2, FLVCR1, FLYWCH2, FMOD, FNBP1, FNBP1L, FNBP4, FNDC10, FNDC3B, FOSL1, FOXM1, FOXO1, FRMD8, FRS2, FSCN1, FSTL3, FTSJ1, FTSJ3, FUCA1, FUS, FUT3, FXR2, FXYD3, FXYD5, FZD7, FZR1, G0S2, G3BP2, GABARAP, GABPA, GADD45B, GADD45GIP1, GALE, GALK1, GALNT2, GAMT, GANAB, GATAD2A, GATC, GATD3, GBA1, GBA2, GBF1, GCAT, GCLC, GDF15, GDI2, GDPD3, GGA2, GGA3, GGT6, GID8, GIGYF2, GIPC1, GLE1, GLIPR1, GLIPR2, GLIS2, GLMP, GLO1, GLS, GM2A, GMCL1, GMFB, GNA11, GNA15, GNAI3, GNB1, GNL1, GNPTG, GOLGA7, GOLGB1, GOSR1, GPAA1, GPAT4, GPBP1, GPR108, GPR132, GPR19, GPX3, GPX4, GRAMD1A, GRB2, GRB7, GRHL2, GRHPR, GRIPAP1, GRK2, GRTP1, GSDMB, GSDMC, GSDMD, GSPT1, GSR, GSTM1, GSTM3, GSTP1, GTF2F1, GTF2H1, GTF3C6, GUK1, GYG1, GYS1, H1-2, H2AC13, H2AJ, H2BC21, H3-3B, HACD2, HACL2, HARBI1, HAT1, HDAC2, HDAC6, HDGFL2, HEBP1, HEBP2, HECA, HEG1, HELZ2, HERPUD1, HES4, HGS, HID1, HINT1, HINT2, HIP1R, HIPK3, HLA-DQA2, HLA-DQB2, HLA-E, HLTF, HM13, HMGA1, HMGB1, HMGB3, HMGCL, HMGN1, HMGN2, HMOX2, HNRNPDL, HNRNPH1, HNRNPL, HNRNPLL, HNRNPU, HOOK2, HOXB2, HOXB3, HOXB5, HOXB6, HOXB7, HPRT1, HRCT1, HSD11B1L, HSD11B2, HSD17B10, HSD17B7, HSF1, HSP90AB1, HSPA1A, HSPA1B, HSPB1, HTRA1, HTRA2, ICAM1, ICMT, ICOSLG, ID1, ID2, IDH2, IDH3B, IER2, IER3, IER5, IFI35, IFRD2, IFT20, IFT52, IGF1R, IGFBP4, IGSF3, IGSF8, IGSF9, IKBKB, IKZF3, IL12RB1, IL18BP, IL24, ILF2, ILRUN, IMMT, IMPA2, INA, INAVA, INF2, ING4, INKA1, INPPL1, INTS11, INTS15, INTS3, INTS8, IP6K1, IPO9, IQANK1, IQGAP1, IQGAP3, IRAG1, IRF2BP2, IRS2, ISG20L2, IST1, ISYNA1, ITCH, ITGA3, ITGA5, ITGAL, ITGB5, ITGB6, ITPA, ITPKB, ITPR3, ITPRIPL2, JAG1, JMJD8, JOSD1, JPH2, JPT1, JPT2, JTB, JUNB, JUP, KAT2A, KAT6A, KATNAL1, KBTBD7, KCNK15, KCNK6, KCNN4, KCTD11, KCTD14, KCTD2, KCTD20, KCTD21, KCTD3, KDELR1, KDELR3, KDF1, KDM2A, KDM4B, KDM5B, KDM6B, KEAP1, KHSRP, KIAA0319L, KIAA0930, KIF13B, KIF14, KIF1C, KIF3B, KIF9, KIFC1, KLC1, KLC4, KLF10, KLF16, KLF2, KLHDC3, KLHDC9, KLHL12, KLHL42, KMT5A, KMT5B, KPNA2, KRI1, KRT10, KRT18, KRT20, KRT23, KRT36, KRT8, KRT9, KRTDAP, KXD1, LAD1, LAMA5, LAMB3, LAMC1, LAMTOR1, LAMTOR2, LAPTM4B, LASP1, LBHD1, LBR, LDLR, LEMD1, LEPROTL1, LGALS2, LGALS4, LGALS7, LGALS7B, LGR5, LHPP, LIMK1, LIN7C, LINGO3, LITAF, LLGL1, LLGL2, LLPH, LMAN2, LMNA, LMNB2, LMOD1, LMTK3, LONP1, LPP, LRATD2, LRFN4, LRG1, LRP10, LRP5, LRP6, LRR1, LRRC32, LRRC45, LRRC59, LRRFIP1, LRSAM1, LRTM2, LSG1, LSM1, LSM2, LSM4, LSM7, LSR, LTBR, LTO1, LUC7L3, LXN, LY6K, LYPLA2, MAF1, MAFF, MAFG, MAGEF1, MAL2, MAML1, MAN1B1, MANBAL, MANF, MANSC1, MAP1LC3A, MAP2K2, MAP2K7, MAP3K3, MAP3K5, MAP3K6, MAP4, MAP4K2, MAPK14, MAPK1IP1L, MAPK7, MAPK8IP1, MAPK8IP3, MAPK9, MAPKAPK2, MAPKAPK5, MARCHF2, MASTL, MAT2A, MATK, MBD3, MBTPS1, MCAT, MCFD2, MCL1, MCM4, MCRIP1, MCRIP2, MDFI, MDM2, MEA1, MED1, MED16, MED19, MED20, MED24, MED29, MED30, MED9, MEF2A, MEF2D, MELK, MEN1, MESD, MEST, METTL13, METTL25B, METTL26, METTL2A, MEX3D, MFAP4, MFHAS1, MFNG, MFSD1, MGAT4B, MGP, MICALL1, MICOS10, MICOS13, MIDN, MIEN1, MIER3, MIF, MIF4GD, MIMS2, MINDY1, MINK1, MKNK2, MLC1, MLEC, MLF2, MLLT10, MLPH, MLX, MMP24OS, MMP9, MOB3A, MOCS3, MOGS, MORC2, MORF4L2, MPC2, MPDU1, MPND, MPRIP, MPST, MPV17L2, MPZ, MPZL1, MRC2, MRFAP1, MRFAP1L1, MRGBP, MROH6, MRPL10, MRPL11, MRPL12, MRPL13, MRPL14, MRPL16, MRPL18, MRPL2, MRPL20, MRPL21, MRPL27, MRPL28, MRPL32, MRPL35, MRPL40, MRPL44, MRPL49, MRPL58, MRPL9, MRPS12, MRPS18A, MRPS18B, MRPS23, MRPS25, MRPS26, MRPS28, MRPS34, MRPS35, MRPS7, MSH2, MSL1, MSLN, MSRB2, MST1R, MSTO1, MT1E, MT1F, MT1X, MTA1, MTA2, MTCH1, MTCH2, MTFR1, MTHFD2, MTIF2, MTM1, MTMR2, MTMR3, MTMR4, MTRES1, MTSS2, MVB12A, MVD, MXI1, MXRA8, MYC, MYDGF, MYEOV, MYH9, MYL12A, MYL12B, MYL6B, MYL9, MYO1B, MYO1D, MYO9B, MYORG, MZT1, N4BP1, NAA38, NAAA, NABP2, NACC1, NADK, NADSYN1, NAGA, NAGLU, NAP1L1, NARS1, NAT9, NAXE, NBR1, NCALD, NCAPD2, NCCRP1, NCEH1, NCMAP, NCSTN, NDFIP1, NDRG1, NDUFA10, NDUFA11, NDUFA13, NDUFA6, NDUFA8, NDUFAB1, NDUFAF6, NDUFAF8, NDUFB1, NDUFB10, NDUFB6, NDUFB7, NDUFB9, NDUFC2, NDUFS2, NDUFS5, NDUFS6, NDUFS8, NDUFV1, NDUFV3, NECTIN2, NECTIN4, NEK2, NEK6, NEK7, NEK8, NEK9, NELFCD, NENF, NES, NET1, NEU1, NEURL1B, NF2, NFIC, NFIX, NFKB2, NFKBIB, NFKBIE, NFKBIZ, NFS1, NGFR, NGRN, NHP2, NHSL3, NIBAN2, NIP7, NIPAL3, NIPSNAP1, NIT1, NIT2, NKIRAS2, NLGN2, NLRC5, NME2, NME3, NME4, NME6, NMT1, NOA1, NOB1, NOC2L, NOC4L, NOL11, NOL7, NOP53, NOP56, NOP58, NOTUM, NPEPPS, NPLOC4, NPRL2, NPRL3, NPTN, NQO1, NR1D1, NR2F6, NRBF2, NRBP2, NRTN, NSD3, NSL1, NSMCE2, NT5C, NT5C3B, NTAQ1, NTHL1, NTMT1, NUAK2, NUBP1, NUCKS1, NUDC, NUDCD3, NUDT15, NUDT2, NUDT21, NUDT8, NUFIP2, NUMA1, NUP107, NUP133, NUP153, NUP50, NUP85, NUP93, NUP98, NUSAP1, NUTF2, NVL, NXF1, NXN, OASL, OAT, OAZ1, ODF2, OGDH, OLFML2B, OPA1, ORAI3, ORMDL3, OSBP, OSGIN1, OXLD1, P2RX4, P2RY2, P2RY6, P3H4, P4HA3, P4HB, PABIR2, PABPC1, PABPC1L, PABPC4, PACS1, PACSIN3, PADI2, PAF1, PAK4, PALM, PANK4, PARD6B, PARK7, PARL, PARP1, PARP10, PARVB, PATL1, PBXIP1, PC, PCDH1, PCED1A, PCGF1, PCGF6, PCIF1, PCK2, PCNA, PCP2, PCYOX1, PDCD4, PDE12, PDE4DIP, PDHA1, PDLIM3, PDLIM7, PDP1, PDRG1, PDSS2, PDXK, PEA15, PEMT, PER3, PET100, PEX11B, PEX19, PEX39, PEX6, PEX7, PFDN2, PFDN4, PFDN6, PFKL, PFKP, PFN2, PGAP3, PGBD5, PGD, PGLS, PGM2L1, PGR, PGRMC1, PHB2, PHETA1, PHF1, PHF20, PHF6, PHKG2, PHLDA3, PI4KB, PIBF1, PICK1, PIGQ, PIGR, PIGS, PIGU, PIGV, PIK3C2B, PIM2, PIP4K2A, PIP5K1C, PIPOX, PITHD1, PITPNM1, PITRM1, PKM, PKNOX1, PKP1, PLA2G15, PLAC8, PLAGL2, PLAT, PLAUR, PLCG1, PLEC, PLEKHA2, PLEKHA6, PLEKHB1, PLEKHF2, PLEKHH3, PLEKHJ1, PLEKHO1, PLIN3, PLIN4, PLP2, PLPBP, PLPP5, PLPP6, PLTP, PMM1, PNKP, PNPLA6, PNPO, POFUT1, POLA2, POLB, POLD2, POLD3, POLD4, POLDIP2, POLE4, POLR1C, POLR1E, POLR2A, POLR2E, POLR2F, POLR2I, POLR2K, POLR3GL, POLR3H, POP5, POR, PPDPF, PPFIA1, PPIL1, PPL, PPME1, PPP1R10, PPP1R14A, PPP1R18, PPP1R1B, PPP1R2, PPP1R7, PPP1R8, PPP1R9B, PPP2R5A, PPP2R5B, PPP2R5C, PPP4R1, PPP4R3A, PPP6C, PPP6R3, PQBP1, PRADC1, PRDM1, PRDX2, PRDX3, PRDX4, PRDX5, PREX1, PRKACA, PRKAG2, PRKAR1A, PRKCH, PRKCSH, PRKCZ, PRKDC, PRMT1, PROCR, PRP4K, PRPF3, PRPF8, PRR11, PRR14, PRR15L, PRR36, PRRC2A, PRSS8, PRXL2A, PSCA, PSENEN, PSKH1, PSMA5, PSMB10, PSMB2, PSMB4, PSMB6, PSMB7, PSMC4, PSMC5, PSMD11, PSMD12, PSMD2, PSMD3, PSMD8, PSME3, PSMG1, PSPC1, PTAFR, PTGES, PTGES2, PTK6, PTP4A1, PTPMT1, PTPN7, PTPN9, PTPRA, PTPRCAP, PUF60, PXDC1, PXMP4, PXN, PYCR2, PYCR3, PYM1, QPCT, QSOX1, QTRT1, R3HDM4, RAB11B, RAB11FIP1, RAB11FIP3, RAB13, RAB14, RAB1A, RAB20, RAB21, RAB25, RAB29, RAB34, RAB3D, RAB43, RAB5C, RAB5IF, RAB6A, RAB6B, RAB7A, RAB8A, RABIF, RAC2, RAD21, RAD23A, RAD9A, RAE1, RAI1, RALBP1, RALGAPB, RALY, RANBP3, RANBP9, RAPGEFL1, RARA, RASD1, RASSF1, RAVER1, RBBP5, RBFOX2, RBM12, RBM14, RBM18, RBM22, RBM3, RBM38, RBM39, RBM42, RBM6, RBMS2, RBX1, RCAN1, RCAN3, RCC1, REEP4, REEP6, RELB, RER1, RETREG3, RETSAT, REXO1, RFC2, RFC4, RFFL, RFNG, RFX1, RFX5, RFXANK, RGL2, RGP1, RHBDD2, RHNO1, RHOD, RHOG, RHOQ, RHOT2, RHPN1, RIN1, RIN2, RIOK1, RIOK3, RLIG1, RMI2, RMND5A, RNASEH2A, RNF114, RNF121, RNF126, RNF13, RNF135, RNF139, RNF14, RNF167, RNF181, RNF19A, RNF215, RNF216, RNF24, RNF40, RNF41, RNPEP, RNPS1, ROMO1, RPA2, RPL18A, RPL22L1, RPL23, RPL26L1, RPL31, RPL35, RPL36, RPL36AL, RPL38, RPL4, RPL7L1, RPN2, RPS15, RPS15A, RPS28, RPS6KA1, RPS6KB2, RPUSD1, RRAS, RRP1B, RRP36, RRP7A, RSAD1, RSF1, RSL1D1, RTF2, RTKN, RTN4, RTN4IP1, RUNDC1, RUSF1, RUVBL2, RYK, S100A1, S100A13, S100A7A, S100A9, S100P, SAA2, SAC3D1, SACK1D, SACK1H, SAE1, SAFB, SAFB2, SAMD1, SAMD4B, SAMHD1, SAP30BP, SAPCD2, SARAF, SAT2, SAV1, SBSN, SCAF1, SCAF11, SCAMP2, SCAMP3, SCAMP4, SCAND1, SCARA3, SCARB1, SCCPDH, SCMH1, SCNN1A, SCRN2, SCYL1, SDC3, SDF2, SDF4, SDHAF2, SDHB, SDHC, SEC31A, SELENBP1, SELENOH, SELENOM, SELENOP, SEMA4B, SENP3, SEPHS2, SERHL2, SERINC2, SERINC3, SERPINB6, SERPINE2, SERPINH1, SERTAD1, SERTAD3, SETD1A, SETD2, SF1, SF3A2, SF3B3, SF3B4, SFPQ, SFT2D2, SFTPD, SGTA, SH3BGRL3, SH3BP1, SH3GL1, SHARPIN, SHB, SHC1, SHMT1, SHROOM3, SIK1, SIN3B, SINHCAF, SIPA1, SIPA1L3, SIRAL1, SIRT1, SIRT6, SIRT7, SKA2, SKAP1, SLC12A4, SLC13A2, SLC13A3, SLC15A3, SLC16A5, SLC19A1, SLC1A4, SLC25A1, SLC25A10, SLC25A11, SLC25A23, SLC25A25, SLC25A29, SLC25A37, SLC25A51, SLC27A4, SLC29A1, SLC29A2, SLC2A10, SLC2A4RG, SLC2A8, SLC30A1, SLC35A1, SLC35B1, SLC35B2, SLC35C1, SLC35E1, SLC35E2B, SLC35E3, SLC35F6, SLC37A1, SLC38A2, SLC39A1, SLC39A11, SLC39A13, SLC39A3, SLC39A7, SLC3A2, SLC43A1, SLC43A3, SLC44A2, SLC44A3, SLC52A2, SLC60A1, SLC71A2, SLFN5, SMARCA4, SMARCC1, SMARCC2, SMARCD2, SMARCE1, SMC1A, SMC3, SMC5, SMDT1, SMG5, SMG8, SMIM7, SMPDL3B, SMU1, SMYD2, SNAI1, SNAPC2, SNAPIN, SNF8, SNN, SNRNP27, SNRNP70, SNRPB, SNRPC, SNRPD3, SNRPE, SNTA1, SNX11, SNX22, SNX27, SNX3, SOCS3, SOCS4, SORBS2, SORT1, SOX13, SOX15, SP2, SP6, SPAG4, SPAG5, SPAG7, SPAG9, SPATA2, SPATA20, SPC24, SPINT2, SPNS2, SPOP, SPR, SPRED2, SPRYD4, SPTAN1, SPTBN1, SPTBN2, SQLE, SQSTM1, SRARP, SRCAP, SRD5A3, SREBF1, SREBF2, SRM, SRP68, SRP72, SRP9, SRPRA, SRRM1, SRRM2, SRSF1, SRSF2, SRSF3, SRSF6, SS18L2, SSBP4, SSNA1, SSR1, SSR2, SSRP1, SSU72, ST3GAL1, ST3GAL4, ST6GALNAC4, STAC2, STARD10, STARD3, STAU1, STEAP3, STK17A, STK24, STK25, STK39, STK4, STMN3, STOM, STRAP, STRBP, STUB1, STX10, STX16, STX4, STXBP1, STXBP2, SUMO1, SUMO2, SUOX, SUPT4H1, SUPT5H, SUPT6H, SUZ12, SYF2, SYNGAP1, SYNM, SYNPO, SYS1, SYT11, SYT12, SYT7, TACC1, TACO1, TAF11, TAF1C, TAF5, TAPBP, TAPBPL, TARDBP, TBC1D10B, TBC1D10C, TBC1D22A, TBC1D9B, TBCB, TBK1, TBL1XR1, TBX10, TC2N, TCF20, TCF3, TCFL5, TCIRG1, TCN1, TCOF1, TCTA, TECR, TEFM, TEKTIP1, TELO2, TENT5B, TESMIN, TEX2, TEX264, TFAP2C, TFCP2L1, TFRC, TGIF1, TGIF2, TGOLN2, THAP11, THAP12, THEM6, THRA, THRSP, TICAM1, TIMCC, TIMELESS, TIMM10, TIMM13, TIMM17A, TIMM17B, TIMM44, TIMP2, TINCR, TIPE1, TIPE2, TIPRL, TJAP1, TJP3, TK1, TLCD1, TLCD3A, TLE5, TLE6, TLK2, TM4SF1, TM7SF3, TM9SF4, TMA7, TMC6, TMED1, TMED2, TMEM102, TMEM107, TMEM11, TMEM123, TMEM134, TMEM138, TMEM161A, TMEM179B, TMEM183A, TMEM184B, TMEM219, TMEM222, TMEM223, TMEM230, TMEM245, TMEM256, TMEM258, TMEM259, TMEM35B, TMEM38A, TMEM63A, TMEM63B, TMEM9, TMEM94, TMEM97, TMPRSS2, TMPRSS3, TMTC3, TMUB1, TMX1, TMX2, TMX4, TNFAIP1, TNFAIP2, TNFRSF11B, TNFRSF12A, TNFRSF18, TNFSF12, TNFSF13, TNIP1, TNK1, TNPO2, TNRC6C, TNS4, TOMM40, TOMM40L, TOMM5, TOP1, TOP2A, TOP6BL, TOR1A, TOR1B, TP53, TP53BP2, TP53INP1, TP53INP2, TP53RK, TP63, TPCN2, TPD52, TPM2, TPM4, TPR, TPRG1, TPX2, TRAF4, TRAF7, TRAM2, TRAP1, TRAPPC1, TRAPPC6A, TRIAP1, TRIB1, TRIB3, TRIM25, TRIM33, TRIM37, TRIM44, TRIP10, TRMT1, TRMT10B, TRMT112, TRMT61A, TRMU, TRPC4AP, TRPM4, TRPS1, TRUB2, TSFM, TSG101, TSKU, TSPAN1, TSPAN9, TSPO, TSR3, TSTD1, TTC19, TTC23, TTC38, TTC7A, TTC9C, TTLL1, TTLL12, TUBB2A, TUBB4B, TUBB6, TUBG1, TUFT1, TUG1, TUT1, TVP23B, TXN2, TXNDC11, TYK2, U2AF1, UAP1, UBA52, UBA7, UBALD2, UBAP1, UBAP2, UBE2C, UBE2H, UBE2I, UBE2J2, UBE2L6, UBE2Q1, UBE2R2, UBE2T, UBE2V2, UBE2Z, UBN1, UBQLN4, UBR5, UBXN1, UBXN6, UCP2, UFC1, UFD1, UHMK1, ULK2, ULK3, UMPS, UNC119, UNC13D, UNC93B1, UPF1, UQCC1, UQCC2, UQCC3, UQCR10, UQCRB, UQCRC1, USF1, USF2, USO1, USP10, USP20, USP21, USP31, USP35, USP36, USP39, USP49, USPL1, UTP6, VAMP1, VAMP3, VAMP5, VAMP8, VAT1, VCF1, VDAC3, VEGFB, VEZF1, VEZT, VIRMA, VKORC1, VMA12, VMP1, VOPP1, VPS25, VPS37B, VPS37C, VPS4A, VPS51, VPS52, VPS72, VWA1, WASF2, WASHC5, WBP11, WBP2, WDFY1, WDHD1, WDR13, WDR18, WDR25, WDR26, WDR45, WDR46, WDTC1, WFDC2, WHAMM, WIPF2, WIPI2, WNK4, WNT7B, WNT9A, WWP2, XAB2, XPO1, XPO5, XPOT, XXYLT1, XYLT2, YARS2, YIF1B, YIPF2, YIPF6, YJU2, YME1L1, YTHDF1, YTHDF2, YWHAG, YWHAZ, YY1, ZBTB10, ZBTB4, ZBTB42, ZBTB7B, ZBTB9, ZC3H10, ZC3H11A, ZC3H3, ZCCHC17, ZCCHC24, ZCCHC7, ZDHHC12, ZDHHC13, ZDHHC17, ZDHHC4, ZDHHC5, ZFAND5, ZFP36, ZFP36L2, ZFPL1, ZFPM1, ZFX, ZFYVE21, ZG16B, ZHX2, ZHX3, ZMYM5, ZNF134, ZNF207, ZNF217, ZNF335, ZNF358, ZNF408, ZNF443, ZNF48, ZNF652, ZNF664, ZNF689, ZNF703, ZNF706, ZNF721, ZNF747, ZNF764, ZNF785, ZNF830, ZNFX1, ZNHIT2, ZNRD2, ZSWIM3, ZSWIM4, ZZEF1
